Paper: PMC13308812
Gene lists read by software from the paper's tables and supplementary files (Rummagene). Names were converted to human gene symbols, whatever the organism studied; row order is not kept.

Column: pone.0352394.s003.xlsx-Results-Supplemental_Data_File_3_Log2FC_and_adjusted_p-values_for_1355_quantifiable_proteins; pone.0352394.s003.xlsx-Results-Supplemental_Data_File_3_Log2FC_and_adjusted_p-values_for_1355_quantifiable_proteins
Genes (1278): MARVELD3 ITGA5 ARHGAP45 RPS20 TRIOBP CCNY FSCN1 PLAU TMEFF2 TUBB4A TUBA1C HOXB6 RECK PTGES3 CD81 DEFA1 UBXN11 RTN2 DNAAF1 DCUN1D3 KRT18 DNAH17 DPY19L1 ACTR1A WDR86 GABPB2 PHLDB3 MAPK1 TEX11 VCL ANKRD36C SRSF1 NR0B1 CEP128 SPOCK3 LDHC GGNBP2 TTYH2 PFN1 PRDX5 CAPNS1 UBASH3A MFGE8 JAM3 WWC2 RAB3B GNS GPX2 CTSD ACTR1B CD109 RBMX EMSY TUBA1B CCT4 ENG PIBF1 AHCY CPNE4 FCGR1A ZGRF1 PPP4R3B PGM1 RNF187 SQOR TBC1D8B NEGR1 KBTBD12 RIMS3 SLC25A31 MAX VDAC3 NCKAP5 S100A16 TUBB RAB35 HNF4A PPP2CA TPBG HNRNPK ECHS1 ADAMTSL2 CUL4A S100A10 RAB32 DENND4C CDC42 ICAM2 SCARB2 THG1L NETO2 PI4KB PIP PSMB8 ADGRB3 RPL38 CEP135 COL2A1 AR PLCXD1 CPNE5 FER1L5 ARF4 DLG2 MAMDC2 KAT7 TMEM126A HNRNPD SPTAN1 CEP350 NUSAP1 NDUFV2 NAP1L4 DCD KIF1B SPTBN1 KIAA1671 MIPOL1 ACTA2 CYSLTR1 RHOG MYO1H MRO OIT3 C3 C1QA GOLGA6B TNFRSF10C RWDD3 ZNF48 ADH7 DIPK2A SNRK RPS13 GRPEL2 RAB5B ITGA2 AK9 NSUN7 RAB11FIP1 PLS3 CUX1 RPS14 DNASE1L1 HNRNPM ITGA3 JPT1 ARSF CDH13 TRAPPC14 NF2 CLTCL1 ACSM6 RANBP3L ITGAV RUVBL2 SHB PSMD7 GNAS RAB11A RGPD4 RDX ERICH3 CCT5 KCTD12 PCBP3 PDGFRA GNAI3 CEP112 VCPIP1 NEDD4 CRNKL1 BLTP2 ARPC4 SMG1 IZUMO1R IDH2 KIFC3 ZNF85 INPP5F BST1 PRKCSH SORBS2 DSTN FBLIM1 SURF6 PABPC5 TMSB10 TMTC3 CALCOCO2 RPRD2 CAPZA1 ZRANB3 RPL24 PDE9A METTL16 KRT2 CCDC146 RPL10A PRAMEF2 CAVIN1 RTN3 MCTP2 GNAO1 FAM209A ACE ARHGEF16 ARPC5 PTGES2 ARID5B OBSCN PRDX3 CAVIN2 CEP55 ATP1A3 PSMD2 MYL6 CFAP119 GSX1 PAF1 FYB2 ANXA5 CCT7 HACD1 KRT36 GNAQ ALDH1A1 VTN LENG8 CASP1 ACAP2 PARK7 VPS13C MYLIP HORMAD2 TCP1 TPI1 CDH23 ARPC1B NPEPPS GAPDH ZNF541 CD37 NTNG2 PTGFRN AGBL2 RAB10 ARFIP1 GNAL YWHAE HSPA4L KRT84 RAB8B VSIG10 TIMMDC1 RPS3A CLEC2B CANX MTDH HGF EPHB1 CD99L2 ACLY ATP2B1 TEC CTNNA1 GLG1 RPS5 DNAAF10 TBC1D25 SELENOS TNRC6A STAM APOA1 HLA-B IRF4 MYO9A RPL30 ARL8B KRT24 ATP4A TANK CNTRL RPS10 MRS2 CALML6 ODAD4 ZNF69 CKAP4 BTNL2 KIF3C HSPB1 GALNT1 IL1RAP RAB12 USP47 RAB4A RIOX2 TBCA PLAUR GNA11 GK5 RBM14 NAA10 DUSP7 KRT74 GCC2 APOA4 NUDT21 PHB1 CBLB RPLP2 VDAC1 ACTR6 CARMIL3 ECSCR CCDC88B DGKA ATIC CAPZB KIF6 PI4KA KRT27 STMN2 LSM10 PPP1R3A IRAG2 SPAM1 F11R ACTB TXNRD1 GRN CFAP58 C4A SHISA6 CD9 PSMD14 SYNCRIP CHP1 PSMB2 CFAP91 HYOU1 GDI1 IFFO1 PDCL3 KIAA0825 MAGEB4 EFCAB14 RPS15A FLOT1 KRT12 RPL5 RPL13 DDOST MYH10 EIF4A3 ATP1A4 RAB3A MATN1 RIOX1 PSMA5 HSPA2 FGA KRT37 VAT1 APOB FGFR1 FSTL5 DDX3Y ITGB3 MTHFD1 NUCB1 TRAP1 PDLIM3 CFAP74 LAP3 EEF1G HSPA8 GPI CMAS YWHAQ ELP5 WNT2 HAPLN4 OSBP PHYHIPL ZNF195 KIF16B PSMA1 NDEL1 RPL27 PLP2 KRT15 KCNE1 KRT17 ZZEF1 LAMP1 HEPHL1 CCT6A GNB1 ADAM7 ATP1A1 TMEM248 RPL3 ANKHD1 KLHL28 ARF1 ADO CTSA CAGE1 F8 CTSB HSP90AA1 NUCLEOLIN EFCC1 ATG101 NLRC4 SNX4 TGFB1 KIAA1217 ECE2 PHF5A CSRP1 UBE2L3 INPP4B HLA-G SFN ANKRD36 SYTL4 MAPKBP1 ARHGEF3 CEP41 CHST1 TLR1 NRK OTUD6B MYDGF YAP1 RPS18 PECAM1 RTN4RL2 ANPEP HNRNPF COL27A1 STARD9 GJA1 KRT10 MVP GOLM2 ABCC8 ADAM29 ANKRD36B KLHL23 ZSCAN4 EZR RAB39B DNMT3A LDHAL6A RBMXL1 ABHD5 AKAP13 RPL23 PGD CTSZ RPL4 H2BC5 SNRPD3 ZNF3 CORO1C ERCC5 TPM2 KRT14 ITGA6 AFM YWHAH NSD2 SSB HRAS FGFR2 CDK11A MAP3K20 CALM1 SCHIP1 BASP1 MAPK15 SHPRH WEE1 POLE HDGF RAB29 COPB2 DCTN2 CPNE2 SNCAIP RALB SLC25A6 HSPA1L LXN FLOT2 ZCCHC4 TTC14 RPL7A CCT3 TPM1 RAB39A KRT19 LMAN2 ABCA10 RPS3 CLK3 FAM170A TRIM13 LMNA MMP3 ENTPD1 HNRNPC CNKSR3 CCSAP TLL1 TSPAN14 TXNDC5 ATP5F1A DDR1 RPS2 H2AC1 PLAA BBS9 FLT1 DBN1 CD151 RPL10 DPYSL2 KRT26 PPP4R2 ADGRL4 WDR90 CCDC73 CACNA2D1 CD40 RAB37 CABP2 RPL12 ATP2B2 MIF BANF1 ATP2B3 SETBP1 RAB1B CHMP4B ARHGDIA APOC3 ESD RPL15 ADD2 ABLIM3 PLEKHM1 CRIP2 KRT31 FABP4 CLIC5 TAGLN2 PRXL2A GPD1L SELENBP1 ING3 DDX3X TUBA1A KRT75 PRRX1 KPNB1 HS3ST3A1 GNA14 RPL11 NEFM GNB2 TGM2 TACSTD2 HSP90AB1 MYOF KNOP1 RAB1A RAB6A TNS3 CCDC136 KRT76 NEFH NUTF2 LRRIQ3 VWA3B RAB13 ENO3 IKBIP DDX39A GSTO1 MARCKSL1 FHL2 MTPN ASCC3 UBA52 SYNM ATP1A2 RPS12 RPL28 RIMS1 CRK ACTR3 MYO1C PLCB4 ANXA2 TAX1BP1 PTPN22 ADAM15 NPTN SMPDL3A RUVBL1 RPL8 UCHL1 RDM1 EDIL3 KCTD3 INTS6 GNAI1 SELE KATNAL2 ABCA13 CD44 RBM25 IQGAP1 AKAP4 RHOT1 KRT7 RPL6 LRRC59 NME1 DCLK1 LRCH3 RPL31 PGAM4 TKT RTKN2 KRT6A KLC4 SH3RF1 DIRAS2 HS6ST1 RPL26 PPIA KRT8 STMN1 TXN NAA11 RGS3 CCDC171 DES CLIC1 CALR ANXA7 SLC16A1 ADAM10 DYNC1H1 IL12RB1 EPHA7 BRWD1 DLC1 DHX9 RPS9 CLEC3B ZFYVE28 RPL7 DAZAP1 FLT3 KRT20 ANP32A PKLR FAM228B TXNDC17 MCAM HSPG2 TCIRG1 RAD50 FLNA CAPN2 THBS4 RPS4X FRY DSTYK ENO1 KIRREL2 FAM186B HSPA9 SLC25A3 ACTR2 MANF VIM CLTC KRT9 CD276 GSN C6 YWHAG CPNE6 GDI2 RAB2A EQTN FABP5 CASP3 PLOD1 MAPK8IP3 TFPI RPS8 PPP2R1A TFRC UMPS BRCA1 PRDX4 ADAMTSL1 HTR3A IFT81 CIRBP ADAMTS6 ATAD3B FASN DDX50 MGAT3 RAB3IP KRT33B SCLT1 ALB SPIN4 ANKRD11 S100A13 THBS1 MYH14 PSMA6 PFKP ADAM9 ZDHHC2 RHOB KRT28 POTEM RAN TUT4 ACTN1 ZKSCAN4 DDAH2 IHO1 CLIC4 RBM41 CD47 PXDN MAP3K19 H2AC4 HSPA1A HNRNPU IP6K2 MAGEA1 KRT6C PKM PTPRR TPM3 YBX1 HSP90B1 RAP2B RPL27A ARPC2 MTUS2 PRPH MDH1 ATP6V0D1 RPS21 EFCAB6 MYH11 PPFIBP1 TRIM25 XIRP1 DIXDC1 HELLS P4HB RP2 ARL2BP CRMP1 BTN2A2 HNRNPA2B1 ESAM HBB LZTS1 GANAB CSHL1 MAK16 DNAH7 ULBP3 KRT16 PLOD2 RPS7 SH3BP5 TBL2 ICA1L CIAO3 EHD2 EPHX1 CAPZA2 APOA2 FAM9A CCNB3 IDH1 FGB HNRNPCL1 STOM SRSF9 GFAP CSE1L SHFL OLA1 TSKS PODXL DAW1 HADHB CDCA2 PGLS PRDM5 RHOC CACNA2D2 TRMU HPS3 CGNL1 TF NEFL PTRH2 RDH11 NIBAN2 POTEI CALU EP400 TRIM34 RPS19 RPSA CYCS NCOA7 RPL9 CDK12 PGK1 CAP1 PLA2G6 FER NME9 CCT2 LSG1 IFRD2 CABP1 BRD9 ACTN2 ACSM1 ANXA3 TMEFF1 FCRL1 PLAT GNAT3 AKT2 SSBP1 FAS TXNDC12 TUBB1 DPH6 APOE KRT13 DNAH2 NT5E APMAP HSPA6 CPLANE1 RCN1 EIF6 ATP5F1B RAP2A RPL14 YWHAB PSMC2 GLE1 RCN3 CCN2 KRT6B PLSCR3 USP48 H4C1 RAX2 DYNC1LI2 CCDC158 NUAK1 PPIB PTPRO MACF1 CFAP46 DHRS7B RAB6B ITSN1 ABCG2 KCNF1 FCRL6 PDCD6IP ARCN1 RAB30 KRT73 HNRNPR ZNF326 SREK1 OTUD4 ARHGAP24 LARP1B TACC1 PPP1R42 BICD1 STIP1 BDP1 HYAL2 GIMAP4 PSAP SLC4A3 SNAP23 PFN2 KNG1 CAV1 PDE4DIP SYPL1 ATAD5 BMAL1 RAB7A TLN1 RPS28 CDK1 H2AZ1 TINF2 PLEC WDR19 EEF1A1 ANTXR2 HNRNPDL PRCP CFAP61 MYH7B NEXMIF FUBP1 LYST CPNE3 NDRG3 H3-4 S100A11 LCMT1 LYG2 UROD MMP14 AHNAK SLC12A5 CFB ANXA11 KRT5 RAB3D PSME4 PTMS PDS5B EIF5A CFL1 HNRNPA1 DELE1 SERPINH1 TUBB4B CASS4 GPBP1 PIK3R2 NCK1 FUBP3 BIRC2 CLEC14A HNRNPH2 PDIA6 KRT77 HLA-E CPNE1 PCBP1 RPS11 PRDX2 CTNNB1 IGF2BP3 CABP5 SSR1 LMNB1 UBA1 RHOA RNF212 NRAS AMY1A TACC2 ZNF439 DCAF8 GARNL3 MNMIP1 CLEC3A DNAH12 COPS4 FKBP1A ITGB1 HECTD2 TRPM8 CFL2 STX4 VWF KDM5B IL1RAPL1 P3H1 IMPDH2 FLNC WDR35 KRT1 ZMYM6 PABPC1 CSTB GAS6 RBBP6 ESM1 PNPLA2 ZNF726 WDR1 AKNAD1 CD59 PPP1R2C PTPRB GLIPR2 TTLL5 EHD4 ALDOB AGRP TALDO1 NCSTN MDH2 SP140 PCSK2 TPM4 ACTBL2 FBXO32 PIGG GNAI2 ACTN4 RPL32 MRPS27 MCTP1 GTF2H3 DNAH6 SRI RPL22 RAP1A HMX1 ACOX2 ECE1 ARHGAP30 ARF5 GRB7 ZFYVE9 GNA13 ACTN3 ALDH9A1 ERP29 HYAL1 PLXNA4 JUP SNX13 WDFY1 PTPN12 ATP2B4 ANXA1 GSTP1 CPNE7 HSPA12B DDX17 ARHGDIB FERMT2 VDAC2 RRAS2 CATSPERG RRAS ZMAT2 PCBP2 DYSF HAX1 CTNND1 PPP1CA IARS2 RPL29 H1-5 SLC29A1 SPTBN4 KRT79 RPL23A NAP1L1 AP2A1 SPEF2 ICE2 SET GNAT1 RPS6 NAPA PGAM1 UCHL5 HSPA5 ANXA4 KDR ENO2 EPHA2 SMARCA1 CPSF4 KALRN DST RAC2 NFKBID CROCC CFTR CCL17 TSNAX CEP120 SLMAP ZMAT4 DNAJC21 KAT2A GOT2 MYL6B KRT4 KCNIP1 FAM234B PSMB3 CD34 KRT35 COX4I1 DDX42 ERP44 PSMA8 MAPK4 R3HCC1L MAD2L1 TIMP2 NAMPT INA HNRNPA3 RAB14 FN1 PLXND1 SCP2 CEP85L PLS1 ANKRD30B PAXBP1 IGLL5 PSMD13 MARCKS FLNB SRP14 TSPAN18 ARSB IMPDH1 RAB5A HOXA5 VCAM1 PSMC3 PGM2L1 EEF2 PRDX1 TXNL1 HNRNPH1 RPLP0 SCARB1 RTN4 LDHA ATP1B3 RPN1 MOV10 EIF5A2 THBS2 FBXL17 PLG NES APOC1 CCDC40 RPS16 RAB5C TUBB2A PDIA4 TRPM1 GGT5 CADPS LRRC39 ICAM1 FAU CPNE9 SLC3A2 GNG12 SLC35F5 MMP2 PNP PDCD6 DNAH3 TMEM70 DPP7 ZNF880 KIT POLR3E RALA TMSB4X ALDOC ARF6 FANCD2 ANXA6 KRT32 SKAP2 MME YWHAZ CD55 RAB8A HNRNPAB MYH9 PRDX6 RACK1 PACSIN3 AKAP12 NKX3-1 FTCD FAM216A SERPINA1 ATP12A PDIA3 PPIAL4A MYL12A BMP1 CMTM6 EIF4A1 FGG HSPE1 PRDM2 CLU HLA-C KRT80 ZNF286A KRT72 CCT8 POTEE LDHB NRP1 BCO2 RAB43 TBC1D30 TMPRSS6 SEC22B ARHGAP29 GBA2 POLA1 BSG H1-1 RANBP2 MSN VCP NLE1 FBP1 KRAS KRT3 SETMAR SP140L LGALS1 FUOM GNA12 CCDC180 H1-4 ALDOA DNAH8 CHST9 GSDME HRG CMPK1 SAMD9L KRT71 MTMR10 HSPD1 CPLX4
